Paper: PMC12092275
Gene lists read by software from the paper's tables and supplementary files (Rummagene). Names were converted to human gene symbols, whatever the organism studied; row order is not kept.

Column: 41591_2025_3565_MOESM3_ESM.xlsx-Table_of_Contents-Table_of_Contents
Genes (9): CD82 CRYBG1 DENND2B KLF6 MMP11 SDCBP ST13 ST14 ST7

Column: 41591_2025_3565_MOESM3_ESM.xlsx-ST11-Symbol_unique
Genes (201): A4GALT ACP6 ADGRE2 ADIPOQ ADPGK AFAP1L2 AGER AGRP ALCAM AMPH ANP32B AOC3 ARL4D ARL6 ARL8B ARNT ASGR1 ATOX1 ATP1B2 B9D2 BASP1 BTN2A2 BTN3A2 C1QL1 CADM3 CALCB CALY CAPN2 CCL11 CD163 CD2 CD7 CDH5 CFL1 CHRDL1 CNPY3 COA4 COA7 COL10A1 COL15A1 COL6A2 COL9A3 COXFA4L3 CPLX1 CPLX2 CST1 CTSO CTSS CTSZ CYB5D2 DCLK1 DMC1 DNAJB12 EFNA1 EPHA1 EPHA5 EPHB1 EPS8L2 ESM1 FAM171A2 FAM20B FCHSD1 FGFBP3 FLRT2 FREM1 FSCN1 FSTL1 FZD1 GALNT16 GALNT4 GAS1 GAS6 GFRA2 GPR37 GREM2 GUCA2B HAVCR1 HSDL2 HTN3 HTRA1 HYOU1 IAPP IDS IFNGR1 IGLON5 IL1R1 JAM2 KIR2DS2 KRT1 KRT20 KRT5 LGALS3 LRFN4 LRP10 LSAMP LUM MADCAM1 MAG MAP2K2 MARVELD2 MATN2 METRNL METTL24 MFAP4 MGP MIA MLN MPZ MRC2 MRE11 MUC16 MUSTN1 NCBP1 NECTIN4 NEO1 NGF NNMT NOTCH1 NPTN NR2C2AP OGFR OLFM1 PALMD PAPPA PCDH9 PCDHAC2 PCDHGA12 PCOLCE PCSK1 PDGFRA PGM5 PGRMC1 PHYHIPL PI3 PLAUR PLEKHB1 PLXNA1 PLXNC1 POFUT3 PRG2 PRG3 PRKG1 PRR15 PTGDS PTPRD QPCT QPCTL RBL2 REG1A REN RNASE1 RNASE4 ROBO1 SCARA5 SCG3 SCUBE3 SELENOM SEMA4B SERPINA1 SERPINF2 SEZ6L SIRPB1 SLITRK4 SLITRK5 SLITRK6 SMOC2 SORBS3 SPINK1 SPINK5 SPINK7 SPINT2 SPON2 SPP1 SST ST6GAL2 STC1 TAC1 TAFA5 TGFBR3 THAP4 THBS4 TIMP2 TIMP4 TMED10 TMED2 TMEM132D TMX3 TNFAIP6 TNFRSF11B TNFRSF19 TPPP2 TPPP3 TPSAB1 TRAPPC3 TWSG1 UCN3 VOPP1 VSIG4 XG YAP1 ZCCHC17
